Paper: PMC10657829 (part 2 of 3)
Source: Rummagene, which extracts columns of genes from supplementary tables. Genes are given as human symbols even where the study used another organism, and not in the table's order.

Column: Table_2.xlsx-S1-Unnamed_4
Caption: the synergistic interaction of the six botanicals with the gut microbiota Figure 5 ; **Additional File 2: Table S1**  Click here for additional data file
Genes (1957): ABCA1, ABCA4, ABCB1, ABCB10, ABCB11, ABCB4, ABCB5, ABCB6, ABCB7, ABCC1, ABCC2, ABCC3, ABCC4, ABCC6, ABCD1, ABCG2, ABCG8, ABHD4, ABHD5, ABL1, ABL2, ABO, ACACA, ACADM, ACE, ACHE, ACOD1, ACP1, ACP3, ACP5, ACTA2, ACTB, ACVRL1, ADA, ADAM17, ADAMTS13, ADAR, ADH1B, ADH1C, ADIPOQ, ADM, AFM, AFP, AGER, AGK, AGL, AGMAT, AGO1, AGO2, AGPAT2, AGRP, AGT, AGTR1, AHCY, AHNAK, AHR, AHSA1, AHSG, AICDA, AIM2, AIMP1, AIMP2, AIP, AIRE, AKAP13, AKR1A1, AKR1B1, AKR1B10, AKR1D1, AKT1, AKT2, ALAD, ALAS2, ALB, ALDH1A1, ALDH2, ALDH3A2, ALDOB, ALG12, ALG2, ALK, ALMS1, ALOX5, ALPP, AMBP, ANGPT2, ANLN, ANO5, ANP32B, ANPEP, ANXA1, ANXA13, ANXA2, ANXA5, AP1G1, AP1M1, APBB1, APC, APCS, APEX1, APOA1, APOA2, APOA5, APOB, APOBEC1, APOBEC2, APOBEC3A, APOBEC3A_B, APOBEC3B, APOBEC3C, APOBEC3F, APOBEC3G, APOBEC3H, APOC2, APOC3, APOC4, APOE, APOH, APOM, APP, APRT, AQP1, AQP2, AR, ARC, ARG1, ARHGAP45, ARID2, ARR3, ARRB1, ARSA, ARSB, ARTN, ASAP1, ASAP2, ASCC3, ASGR1, ASGR2, ASL, ASS1, ATF3, ATF4, ATF6, ATG5, ATG7, ATM, ATN1, ATOH8, ATP10D, ATP11A, ATP11B, ATP11C, ATP1B3, ATP6AP1, ATP6AP2, ATP6V1E1, ATP7B, ATP8A1, ATP8A2, ATP8B1, ATP8B2, ATP8B3, ATP8B4, ATP9A, ATRAID, ATRIP, ATXN2, AURKA, AURKB, AVP, AXIN1, B2M, B9D1, B9D2, BAD, BAK1, BAMBI, BATF, BAX, BCAP31, BCHE, BCKDHB, BCL11A, BCL2, BCL2L1, BCL2L11, BCL3, BCL6, BCL9, BCR, BCS1L, BECN1, BEX2, BGLAP, BIRC2, BIRC3, BIRC5, BLVRB, BMI1, BMP2, BMP6, BRAF, BRAP, BRCA1, BRCA2, BRD2, BRD4, BSCL2, BSG, BST2, BTD, BTK, BTLA, BTNL2, BTRC, C11orf65, C2, C3, C4A, C4B, C4BPA, CA12, CA2, CACNA2D4, CACYBP, CADM2, CALCA, CALCR, CALD1, CALR, CAP1, CAPN2, CARD10, CARD14, CARMIL2, CARS2, CASP1, CASP10, CASP3, CASP7, CASP8, CASP9, CASR, CASZ1, CAT, CAV1, CAVIN1, CAVIN2, CBFB, CBL, CBLB, CBLIF, CBLL2, CBS, CC2D2A, CCDC85B, CCHCR1, CCK, CCL11, CCL13, CCL14, CCL19, CCL2, CCL20, CCL22, CCL3, CCL3L1, CCL4, CCL4L1, CCL4L2, CCL5, CCL8, CCN2, CCNA1, CCNA2, CCNB1, CCND1, CCND2, CCND3, CCNE1, CCNE2, CCNG1, CCR5, CCR6, CCR7, CD14, CD163, CD180, CD19, CD1D, CD209, CD22, CD24, CD244, CD247, CD27, CD274, CD276, CD28, CD34, CD36, CD38, CD4, CD40, CD40LG, CD44, CD46, CD55, CD58, CD59, CD69, CD79A, CD80, CD81, CD82, CD86, CD8A, CD9, CDA, CDC42, CDC6, CDCA5, CDH1, CDH17, CDH23, CDIPT, CDK1, CDK14, CDK2, CDK2AP2, CDK4, CDK5R1, CDK6, CDKN1A, CDKN1B, CDKN2A, CDKN2B, CDKN2C, CDKN3, CDO1, CDSN, CDX1, CEACAM1, CEACAM3, CEACAM5, CEBPA, CEBPB, CEL, CENPA, CENPB, CENPM, CEP290, CES1, CETP, CFB, CFH, CFL1, CFLAR, CFTR, CHAF1A, CHD1L, CHEK2, CHGA, CHGB, CHI3L1, CHIT1, CHKA, CHP1, CHRNE, CHUK, CIDEB, CIDEC, CIITA, CISH, CKB, CLDN1, CLDN6, CLDN9, CLEC4C, CLEC4M, CLEC7A, CLIP1, CLIP2, CLOCK, CLTC, CLU, CNR1, CNTNAP2, COG4, COG6, COL1A1, COL3A1, COMT, COPS5, COX8A, CP, CPB2, CPD, CPOX, CPQ, CPT1A, CPT2, CPVL, CR1, CR2, CREB1, CREB3L3, CREB5, CREBBP, CRHBP, CRHR2, CRK, CRP, CRYAB, CRYZ, CSF1, CSF2, CSF3, CSNK2A1, CSNK2A2, CSNK2B, CST3, CSTB, CTHRC1, CTLA4, CTNNB1, CTSB, CTSD, CTSG, CTSL, CUL5, CXADR, CXCL1, CXCL10, CXCL12, CXCL13, CXCL14, CXCL8, CXCL9, CXCR1, CXCR2, CXCR3, CXCR4, CXCR5, CYB5B, CYBA, CYBB, CYBRD1, CYCS, CYP11B2, CYP17A1, CYP1A1, CYP1A2, CYP1B1, CYP21A2, CYP27B1, CYP2A6, CYP2B6, CYP2C19, CYP2C9, CYP2D6, CYP2E1, CYP2R1, CYP3A4, CYP3A5, CYP7A1, CYP7B1, CYP8B1, DCDC2, DCLK1, DCTN3, DCTN4, DCTN6, DDB1, DDB2, DDIT3, DDR1, DDX39B, DDX3X, DDX5, DEFB4A, DEFB4B, DEPDC5, DES, DGAT1, DGAT2, DGKQ, DGUOK, DHX15, DHX9, DIO3, DKC1, DKK1, DLAT, DLC1, DLD, DLL1, DLL3, DLL4, DMBT1, DNA2, DNAJB1, DNAJB11, DNAJB4, DNALI1, DNASE1, DNLZ, DNM2, DNMT1, DNMT3A, DNMT3B, DOCK11, DPM3, DPP4, DPT, DTX1, DVL2, DYNC1H1, DYNLL1, E2F1, EBI3, EBP, EDAR, EDN1, EDN3, EDNRA, EDNRB, EEF1E1, EFR3B, EGF, EGFR, EGR2, EGR3, EHMT2, EIF1, EIF2AK2, EIF2AK3, EIF2S1, EIF3A, EIF3H, EIF4E, EIF4EBP1, EIF4G2, EIF5, EIF6, ELANE, ELAVL1, ELAVL2, ELK1, ELK4, ELN, ENG, ENO1, ENOSF1, ENPP2, ENTPD1, EP300, EPAS1, EPCAM, EPHA1, EPHA2, EPHA3, EPHB2, EPHB6, EPHX1, EPO, ERBB2, ERBB3, ERBB4, ERCC2, ERCC6, ERG, ERN1, ERVW-1, ESR1, ESR2, ESRRB, ETFA, ETS1, ETS2, EXO1, EXOSC5, EXT1, EZH2, EZR, F10, F11, F13A1, F2, F3, F5, F7, F8, F9, FABP1, FABP6, FADD, FAH, FAM3B, FANCB, FANCI, FARP2, FARSB, FAS, FASLG, FASN, FBL, FBN1, FBXW7, FCER1A, FCER2, FCGR2A, FCGR3A, FCGR3B, FCN2, FCRL1, FCRL3, FDX1, FECH, FEN1, FGA, FGB, FGF19, FGF2, FGF21, FGF4, FGFR1, FGFR4, FGG, FGL2, FHL1, FLNA, FLNB, FLT1, FLT3, FLT4, FN1, FOS, FOSB, FOSL1, FOXM1, FOXO1, FOXO4, FOXP1, FOXP2, FOXP3, FTCD, FTH1, FTL, FTO, FURIN, FYB1, FYN, FZD7, G6PC1, G6PD, GAA, GABBR1, GABPA, GABRG3, GAL3ST1, GALNT10, GANAB, GAPDH, GAST, GATA1, GATA2, GATA3, GBA1, GBE1, GC, GCA, GCG, GCH1, GCHFR, GCK, GCKR, GCLC, GDE1, GDF15, GDF2, GEM, GFAP, GFER, GFPT1, GGT1, GGTLC3, GH1, GHR, GHRL, GIMAP5, GLA, GLB1, GLI1, GLI3, GLIS3, GLS, GLUL, GNA12, GNAS, GNLY, GNMT, GOLM1, GOLPH3, GORASP1, GOSR1, GP1BA, GPATCH2, GPBAR1, GPC3, GPI, GPR35, GPS2, GPSM2, GPSM3, GPT, GPT2, GPX1, GRAP2, GRB2, GRIN2A, GRN, GSDMB, GSK3B, GSR, GSTK1, GSTM1, GSTM2, GSTO1, GSTP1, GSTT1, GTF2A1L, GTF2B, GTF2H1, GUSB, GYPA, GYPB, GYPE, GYS2, GZMB, H2AC18, H2AX, HACD1, HADH, HADHA, HADHB, HAMP, HAVCR1, HAVCR2, HBB, HBE1, HBS1L, HDAC1, HDAC10, HDAC11, HDAC2, HDAC3, HDAC9, HDGFL2, HELLS, HEPACAM, HEXA, HFE, HGF, HHEX, HIF1A, HINT1, HIVEP2, HJV, HK2, HLA-A, HLA-B, HLA-C, HLA-DMA, HLA-DMB, HLA-DOA, HLA-DOB, HLA-DPA1, HLA-DPB1, HLA-DQA1, HLA-DQA2, HLA-DQB1, HLA-DQB2, HLA-DQB3, HLA-DRA, HLA-DRB1, HLA-DRB5, HLA-E, HLA-F, HLA-G, HLF, HM13, HMBS, HMGB1, HMGCR, HMMR, HMOX1, HNF1A, HNF1B, HNF4A, HNRNPK, HOMER1, HOOK2, HOXA10, HOXA13, HOXD13, HP, HPGDS, HPN, HPRT1, HPSE, HPSE2, HRAS, HRC, HS3ST3B1, HS6ST3, HSD17B8, HSD3B7, HSF4, HSP90AA1, HSP90B1, HSPA1B, HSPA4, HSPA5, HSPA8, HSPB1, HSPD1, HSPG2, HTATIP2, HYCC1, ICAM1, ICOS, ICOSLG, ID3, IFI16, IFI27, IFIH1, IFIT1, IFITM3, IFNA1, IFNA13, IFNA2, IFNA5, IFNA6, IFNAR1, IFNAR2, IFNB1, IFNG, IFNGR1, IFNGR2, IFNL1, IFNL2, IFNL3, IFNL4, IFNLR1, IFT140, IFT43, IFT56, IFT80, IGF1, IGF1R, IGF2, IGF2R, IGFBP1, IGFBP3, IGFBP7, IKBKB, IKBKG, IKZF1, IL10, IL10RA, IL10RB, IL11, IL12A, IL12B, IL12RB1, IL12RB2, IL13, IL15, IL16, IL17A, IL17D, IL17F, IL18, IL18BP, IL18R1, IL19, IL1A, IL1B, IL1R1, IL1RN, IL2, IL20, IL21, IL21R, IL22, IL23A, IL23R, IL27, IL2RA, IL2RB, IL3, IL32, IL33, IL33R, IL34, IL37, IL4, IL4R, IL5, IL6, IL6R, IL6ST, IL7, IL7R, IL9, ING5, INHBB, INPP5E, INPPL1, INS, INSL6, INSR, INSRR, INTS10, IRAK1, IRAK4, IREB2, IRF1, IRF3, IRF5, IRF7, IRF8, IRS1, IRS2, ISG15, ISG20, ISYNA1, ITCH, ITGA1, ITGA2, ITGA4, ITGA5, ITGA6, ITGAL, ITGAM, ITGAV, ITGAX, ITGB1, ITGB2, ITGB3, ITIH4, ITK, ITPA, ITPR3, IVL, JAG1, JAK1, JAK2, JMJD6, JTB, JUN, JUNB, JUND, KAT2B, KAT5, KCNA5, KCNN4, KCTD12, KCTD9, KDM5B, KDR, KEAP1, KHDRBS1, KHK, KIDINS220, KIF12, KIF1B, KIF2A, KIF3B, KIF4A, KIR2DL2, KIR2DL3, KIR2DS1, KIR2DS2, KIR3DL1, KIR3DL2, KIR3DS1, KIT, KITLG, KLF15, KLF6, KLK10, KLK2, KLKB1, KLRB1, KLRC1, KLRC4-KLRK1, KLRD1, KLRG1, KLRK1, KMT2A, KMT2B, KMT2D, KRAS, KRT14, KRT18, KRT19, KRT20, KRT35, KRT7, KRT8, LAG3, LAMP1, LAMTOR1, LAMTOR2, LAMTOR5, LAPTM4B, LARS1, LASP1, LBP, LBR, LCAT, LCN2, LDLR, LEF1, LEP, LEPR, LGALS3, LGALS3BP, LGALS4, LGALS9, LGR5, LIG4, LILRA4, LIN28A, LIN28B, LIPA, LIPC, LIPE, LIPF, LMBRD1, LMNA, LMNB1, LMNB2, LNPEP, LOC102723407, LOC102724197, LOX, LOXL2, LPA, LPL, LRBA, LTA, LTB, LTBP2, LTBR, LTF, LTK, LY75, LY75-CD302, LY96, LYPD5, MAFG, MAFK, MAGEA3, MAML3, MAN1B1, MANF, MAOA, MAOB, MAP1LC3B, MAP3K7, MAP4K4, MAPK1, MAPK10, MAPK14, MAPK3, MAPK8, MAPK9, MARCHF5, MARS1, MAT1A, MAT2A, MAVS, MBL2, MBOAT7, MBP, MCC, MCL1, MCOLN1, MDM2, MECP2, MED25, MED9, MEPE, MET, MFAP1, MFN2, MFSD2A, MGAT3, MGAT5, MGLL, MGMT, MIA2, MICA, MICB, MIF, MKI67, MKS1, MMACHC, MME, MMEL1, MMP1, MMP14, MMP2, MMP3, MMP7, MMP8, MMP9, MMRN1, MNAT1, MOCS2, MORN4, MOV10, MPI, MPL, MPO, MPPE1, MPV17, MR1, MRC1, MRPL28, MRPS30, MS4A1, MSC, MSH2, MSL2, MSR1, MSRA, MST1, MT-ATP6, MT-CO2, MT-CO3, MT-CYB, MTA1, MTA2, MTDH, MTHFR, MTOR, MTPAP, MTR, MTRR, MTSS1, MTTP, MTUS1, MUC1, MUL1, MVK, MVP, MX1, MYB, MYC, MYD88, MYDGF, MYMX, MYO5B, MYOM2, NAGLU, NAMPT, NANS, NAT1, NAT2, NBAS, NBN, NCAM1, NCF2, NCF4, NCOA1, NCOA3, NCR1, NDRG1, NDUFB2, NEDD4, NEU1, NFATC1, NFATC3, NFE2L2, NFKB1, NFKB2, NFKBIA, NFKBIL1, NHP2, NLRP3, NME1, NMI, NOD2, NOP10, NOS2, NOS3, NOTCH1, NOTCH2, NOTCH4, NPB, NPC1, NPC2, NPHP3, NPM1, NPPA, NPPB, NPPC, NPR2, NPY, NQO1, NR0B1, NR0B2, NR1H2, NR1H3, NR1H4, NR1I2, NR1I3, NR2F1, NR3C1, NR4A1, NR5A2, NRAS, NRF1, NRP1, NRSN1, NSG1, NTRK1, NUCB1, NUP210, NUP62, NUP88, NXF1, NXT1, OAS1, OAS3, OCA2, OCLN, OGDH, OGG1, ONECUT1, OPN1LW, OPN1SW, ORM1, ORMDL3, OTC, OTULIN, P2RX7, P4HA2, P4HB, PAEP, PAG1, PAK1, PAK4, PAPOLA, PAPSS1, PARN, PARP1, PAX5, PBX1, PCBP2, PCBP4, PCDH10, PCNA, PCSK9, PCYT1A, PDAP1, PDCD1, PDCD1LG2, PDCD5, PDE4A, PDGFA, PDGFB, PDGFRA, PDGFRB, PDGFRL, PDHX, PDIA3, PDIK1L, PDLIM5, PDP1, PEBP1, PEG10, PELI1, PEMT, PER2, PGF, PGM3, PGR, PHB2, PHKA2, PHKB, PHKG2, PHLDB1, PI4KA, PIGA, PIGM, PIGR, PIK3CA, PIK3CB, PIK3CD, PIK3CG, PIK3R1, PIN1, PIN4, PINX1, PJA1, PKD1, PKD2, PKHD1, PKM, PLA2G12B, PLA2G1B, PLA2G2A, PLA2G4A, PLA2G5, PLA2G6, PLAAT4, PLAT, PLAU, PLAUR, PLB1, PLBD2, PLCE1, PLCG1, PLCG2, PLIN2, PLK1, PLPP1, PLSCR1, PML, PMM2, PMS2, PNKD, PNLIPRP2, PNPLA2, PNPLA3, PNPLA4, PNPLA6, PNRC1, POC1B, POLA1, POLDIP2, POLG, POLG2, POLK, POLL, POLR1H, POMC, PON1, POT1, POTEF, POU2AF1, POU2F1, POU5F1, PPARA, PPARG, PPARGC1A, PPARGC1B, PPIA, PPIG, PPIP5K1, PPOX, PPP1R13B, PPP1R13L, PPP1R1A, PPP2CA, PPP2R1A, PPP2R1B, PPP2R2A, PRDM1, PRDM6, PRDX1, PRDX2, PRF1, PRKAA1, PRKAA2, PRKAB1, PRKAR1A, PRKCA, PRKCB, PRKCD, PRKCE, PRKCG, PRKCI, PRKCSH, PRKCZ, PRKD3, PRKDC, PRKN, PRL, PRMT1, PRMT5, PRMT7, PRMT9, PRNP, PROM1, PROX1, PRSS21, PRTN3, PSAP, PSMA1, PSMA3, PSMA7, PSMB6, PSMB8, PSMB9, PSMD10, PSMD8, PSMD9, PSME3, PSORS1C1, PTCH1, PTCRA, PTEN, PTGES, PTGS2, PTH, PTK2, PTK2B, PTMA, PTN, PTP4A3, PTPA, PTPN11, PTPN12, PTPN22, PTPN3, PTPN6, PTPRC, PTPRH, PUF60, PYGB, PYGL, PYROXD2, RAB18, RAB22A, RAB33B, RAB5A, RAB5B, RAB7A, RAB7B, RAC1, RAC2, RACGAP1, RAD23B, RAD51, RAD51B, RAD52, RAF1, RAG1, RAG2, RANBP2, RAP1A, RAPGEF5, RARB, RASSF1, RASSF5, RB1, RBCK1, RBFOX1, RBM24, RBM39, RBM45, RBP4, RBPJ, RCOR3, RECQL4, REG1A, REG3A, REL, RELA, RELB, REN, RERE, RETN, RFX1, RGMB, RGN, RHEB, RHOA, RIGI, RING1, RIOX2, RIPK1, RLBP1, RMND5B, RNASE1, RNASE3, RNASEH2B, RNASEH2C, RNF187, RNF19A, RNF31, ROBO3, ROCK1, ROCK2, ROR2, RORA, RPGRIP1L, RPP14, RPS15A, RPS19, RPS27A, RPS6KB1, RRM2B, RSAD2, RSF1, RTEL1, RTN4, RUBCN, RUNX1, RUNX3, RXRA, S100A4, S100A6, S100A9, S100B, SAGE1, SALL1, SALL4, SAMD9L, SAMHD1, SAR1B, SARNP, SATB1, SCARA5, SCARB1, SCARB2, SCLT1, SCT, SDC1, SDC2, SDHB, SEC14L2, SEC22B, SEC23B, SEC24B, SEC24D, SEC63, SELE, SELENBP1, SELENOI, SELL, SELP, SEMA4D, SEMA6A, SEPSECS, SERPINA1, SERPINA3, SERPINB1, SERPINB2, SERPINB3, SERPINB4, SERPINB5, SERPINB6, SERPINC1, SERPIND1, SERPINE1, SERPINE2, SERPINF1, SERPINF2, SESN2, SET, SETD1A, SETD2, SETDB1, SETX, SF3B1, SF3B2, SF3B6, SFMBT2, SFRP1, SFRP2, SFRP5, SFTA2, SFTPC, SFXN1, SH2B3, SH2D1A, SH2D5, SHARPIN, SHBG, SHMT2, SIAH1, SIGLEC1, SIRT1, SIRT2, SIRT3, SIRT7, SIX6, SKIC2, SKIC3, SKP2, SLA, SLC10A1, SLC10A2, SLC11A1, SLC11A2, SLC12A1, SLC12A3, SLC12A9, SLC14A2, SLC17A5, SLC22A1, SLC22A5, SLC25A1, SLC25A13, SLC25A3, SLC26A3, SLC26A5, SLC2A1, SLC2A2, SLC2A4, SLC30A10, SLC35A1, SLC35A2, SLC35C1, SLC37A4, SLC38A3, SLC38A6, SLC3A2, SLC40A1, SLC4A1, SLC4A2, SLC5A5, SLC6A2, SLC6A8, SLCO1A2, SLCO1B1, SLCO1B3, SLCO6A1, SLPI, SMAD2, SMAD3, SMAD4, SMARCA1, SMARCA5, SMARCC1, SMARCE1, SMC5, SMOC1, SMPD1, SMR3B, SMYD3, SNAI1, SNAP29, SNCA, SOAT1, SOCS1, SOCS2, SOCS3, SOD1, SOD2, SON, SORBS1, SOS1, SOX7, SP1, SP100, SP110, SP140, SPARC, SPARCL1, SPATA2, SPCS1, SPEN, SPG7, SPHK1, SPIB, SPIN1, SPINK1, SPINT1, SPP1, SQSTM1, SRA1, SRC, SRD5A1, SREBF1, SRGN, SRPK1, SRPK2, SRSF3, SRSF4, SRY, SSB, SSRP1, SST, ST14, STAM, STAT1, STAT2, STAT3, STAT4, STAT5A, STAT5B, STAT6, STEAP3, STEAP4, STING1, STK11, STMN1, STON1, STON1-GTF2A1L, STT3B, STXBP2, SUB1, SURF1, SUV39H1, SUZ12, SWT1, SYK, SYT1, TAC4, TALDO1, TANK, TAP1, TAP2, TARDBP, TAT, TBC1D20, TBC1D9, TBK1, TBP, TBX1, TBX21, TCEAL1, TCF19, TCF3, TCF4, TCF7L2, TCTN1, TCTN2, TCTN3, TDG, TDP2, TEK, TENM3, TENT4A, TENT4B, TERF1, TERT, TET2, TF, TFAM, TFAP2A, TFPI, TFR2, TFRC, TG, TGFA, TGFB1, TGFB2, TGFB3, TGFBI, TGFBR1, TGFBR2, THBD, THBS1, THPO, THRA, TIA1, TIAM1, TICAM1, TICAM2, TIMP1, TIMP2, TINCR, TINF2, TIPE2, TJP2, TKT, TKTL1, TLR1, TLR2, TLR3, TLR4, TLR5, TLR7, TLR8, TLR9, TM6SF2, TMBIM6, TMED2, TMED5, TMED7, TMED7-TICAM2, TMEM216, TMEM231, TMEM237, TMEM67, TMPRSS11D, TNF, TNFAIP1, TNFAIP3, TNFRSF10A, TNFRSF10B, TNFRSF11A, TNFRSF11B, TNFRSF12A, TNFRSF13B, TNFRSF13C, TNFRSF17, TNFRSF1A, TNFRSF1B, TNFRSF4, TNFRSF6B, TNFRSF8, TNFRSF9, TNFSF10, TNFSF11, TNFSF12, TNFSF13, TNFSF13B, TNFSF14, TNFSF15, TNFSF4, TNFSF9, TNIP1, TNNI3, TNPO3, TONSL, TOP1, TOP2A, TP53, TP53BP2, TPMT, TPO, TPP2, TPPP, TPPP2, TRAF1, TRAF3IP2, TRAF6, TRAP1, TRB, TREML2, TREX1, TRIM13, TRIM21, TRIM22, TRIM25, TRIM31, TRIM5, TRIM52, TRIM69, TRIM7, TRMT5, TRMU, TRNT1, TRPC6, TSC1, TSC2, TSPAN31, TSPO, TTC7A, TTR, TUFM, TUG1, TUSC2, TWIST1, TWNK, TXN, TYK2, TYMP, UAP1, UBC, UBD, UBE2B, UBE2I, UBE2L3, UBE2Q1, UBE2S, UCP1, UGT1A1, UGT1A10, UGT1A4, UGT1A6, UGT1A7, UGT1A9, UGT2B7, UHRF2, UNC13A, UNG, UPK3B, UQCRH, URGCP, URI1, UROD, USE1, USO1, USP15, USP18, USP22, UTP4, UTS2, UTS2R, VANGL2, VAPB, VBP1, VCAM1, VCAN, VCP, VDR, VEGFA, VHL, VHLL, VIM, VIPAS39, VIPR1, VMA22, VPREB3, VPS33B, VPS53, VSIG4, VTCN1, VTN, VWCE, VWF, WDHD1, WDR19, WDR35, WNK1, WNT1, WNT5A, WRAP53, WT1, XBP1, XDH, XIAP, XPO1, XPO4, XPR1, XRCC1, XRCC3, XRCC4, XRCC5, XYLT2, YAP1, YARS1, YDJC, YY1, ZC3HAV1, ZCCHC14, ZEB1, ZEB2, ZFP36, ZHX2, ZMPSTE24, ZMYM2, ZNF197, ZNF382, ZNF479, ZNRD2

Column: Table_2.xlsx-S1-Unnamed_5
Caption: the synergistic interaction of the six botanicals with the gut microbiota Figure 5 ; **Additional File 2: Table S1**  Click here for additional data file
Genes (273): ABCG2, ACACA, ACHE, ACP3, ADCY2, ADH1B, ADH1C, ADRA1A, ADRA1B, ADRA1D, ADRA2A, ADRA2B, ADRA2C, ADRB1, ADRB2, AHR, AHSA1, AKR1B1, AKR1C3, AKT1, ALOX15, ALOX5, APP, AR, ATP5F1B, BAX, BCHE, BCL2, BCL2L1, BIRC5, CA2, CALCR, CASP3, CASP7, CASP8, CASP9, CAT, CAV1, CCL2, CCNA2, CCNB1, CCND1, CD14, CD40LG, CDK2, CDK4, CDKN1A, CDKN2A, CES2, CHEK1, CHEK2, CHRM1, CHRM2, CHRM3, CHRM4, CHRM5, CHRNA2, CHRNA7, CHUK, CLDN4, COL1A1, COL3A1, CRP, CTSD, CXCL10, CXCL11, CXCL2, CXCL8, CYP17A1, CYP19A1, CYP1A1, CYP1A2, CYP1B1, CYP2C19, CYP3A4, CYP51A1, DCAF5, DHCR7, DIO1, DPP4, DRD1, DRD2, DRD5, DUOX2, E2F1, E2F2, ECE1, EDN1, EDNRA, EGF, EGFR, EIF6, ELK1, ERBB2, ERBB3, ESR1, ESR2, F2, F3, F7, FASN, FDFT1, FOS, G6PD, GABRA1, GABRA2, GABRA3, GABRA5, GABRA6, GABRE, GABRG3, GAS6, GJA1, GLRA1, GRIA2, GSK3B, GSTM1, GSTM2, GSTP1, HAS2, HERC5, HIF1A, HK2, HMGCR, HMOX1, HSD11B1, HSD3B1, HSD3B2, HSF1, HSPA5, HSPB1, HTR1A, HTR1B, HTR2A, HTR2C, HTR3A, ICAM1, IFNG, IGF2, IGFBP3, IKBKB, IL10, IL1A, IL1B, IL2, IL4, IL6, INSR, IRF1, ITGB3, JUN, KCNH2, KCNMA1, KDR, LACTB, LBP, LYZ, MAOB, MAP2, MAPK1, MAPK14, MAPK8, MCL1, MDM2, MET, MMP1, MMP2, MMP3, MMP9, MPO, MT-ND6, MYC, NCF1, NCOA1, NCOA2, NFE2L2, NFKBIA, NKX3-1, NOS2, NOS3, NPC1L1, NPEPPS, NPM1, NQO1, NR1H2, NR1H3, NR1I2, NR1I3, NR3C1, NR3C2, NUF2, ODC1, OLR1, OPRD1, OPRM1, PARG, PARP1, PCNA, PCOLCE, PDE3A, PGR, PIK3CG, PIM1, PKIA, PLAT, PLAU, POLB, PON1, POR, PPARA, PPARD, PPARG, PPP3CA, PRKACA, PRKCA, PRKCB, PRSS1, PSMD3, PTEN, PTGER1, PTGER2, PTGER3, PTGES, PTGS1, PTGS2, PTPN1, PTPN2, PTPN6, PYGM, RAF1, RASA1, RASSF1, RB1, RELA, RORA, RORC, RUNX1T1, RUNX2, RXRA, RXRB, SCN5A, SELE, SERPINA6, SERPINE1, SHBG, SI, SIRT1, SLC2A4, SLC6A2, SLC6A3, SLC6A4, SLPI, SOD1, SPP1, SQLE, SREBF2, STAT1, STAT3, SULT1E1, TBXAS1, TGFB1, THBD, TNF, TOP1, TOP2A, TP53, TYR, UGT2B7, VCAM1, VDR, VEGFA, XDH, XIAP

Column: Table_2.xlsx-S1-Unnamed_6
Caption: the synergistic interaction of the six botanicals with the gut microbiota Figure 5 ; **Additional File 2: Table S1**  Click here for additional data file
Genes (85): ABCG2, ACHE, AHR, AKR1B1, AKT1, ALOX5, APP, AR, BCHE, CA2, CASP3, CASP7, CASP8, CCNA2, CTSD, CXCL8, CYP17A1, CYP1A1, CYP1A2, CYP1B1, CYP2C19, CYP3A4, EDNRA, EGFR, ESR1, ESR2, F2, F3, G6PD, GSK3B, HIF1A, HMGCR, IGFBP3, IL2, IL6, INSR, ITGB3, JUN, KDR, MAOB, MAPK1, MAPK14, MAPK8, MCL1, MET, MMP1, MMP2, MMP3, MMP9, MPO, NFE2L2, NOS2, NOS3, NR1H2, NR1H3, NR3C1, PARP1, PIK3CG, PLAT, PLAU, PON1, PPARA, PPARG, PRKCA, PRKCB, PTGES, PTGS2, PTPN6, RELA, RORA, RXRA, SELE, SERPINE1, SHBG, SIRT1, SLC6A2, STAT1, STAT3, TOP1, TOP2A, UGT2B7, VDR, VEGFA, XDH, XIAP
